Paper: PMC12709516
Source: Rummagene, which extracts columns of genes from supplementary tables. Genes are given as human symbols even where the study used another organism, and not in the table's order.

Column: v1.xml-Table_2-Nearest_genes
Genes (27): ADGRB1 ALS2CL ANKRD17 BPIFB3 BRINP1 CBX4 CCNY CDH9 CMYA5 CYREN EDARADD EFCAB3 FAM3C FUT6 GART HTR5A IRX4 KCNE1 NLRP7 PDP1 PHF21B PTCHD4 RNF223 SLC13A3 SSBP3 TMEM256 UBR5
